Source: Rummagene, which extracts columns of genes from supplementary tables. Genes are given as human symbols even where the study used another organism, and not in the table's order.

Genes (20): TGFBR2 BCOR PTPRS ROBO1 PREX2 SETDB1 ELF3 RBM10 CTNNB1 SMARCA2 ARAF ERBB2 MYC INHA KRAS TP53 ARID1A CDKN2A SMAD4 CDK12
Column: 41698_2026_1635_MOESM1_ESM.pdf-2-Unnamed_0

Paper: PMC13782511
